Paper: PMC11268257
Gene lists read by software from the paper's tables and supplementary files (Rummagene). Names were converted to human gene symbols, whatever the organism studied; row order is not kept.

Column: KMAB_A_2381891_SM3041.docx-3-Antigen
Genes (5): CD4, CD8A, IL7R, NCAM1, PTPRC

Column: KMAB_A_2381891_SM3041.docx-5-Panel_1
Genes (11): B3GAT1, CD2, CD38, CD69, IL2RB, KLRK1, NCAM1, NCR1, NCR3, PDCD1, PTPRC
